Source: Rummagene, which extracts columns of genes from supplementary tables. Genes are given as human symbols even where the study used another organism, and not in the table's order.

Genes (20): CEBPA FOXO4 GATA4 MAF PAX3 PBX1 PLXNA2 PTEN REST RUNX1 SMAD4 SREBF1 SRF TCF4 TLX2 USP7 XBP1 ZIC1 ZIC3 ZNF219
Column: aging-12-103150-s001.xlsx-TF-hub-TF
Caption: membrane. And their genetic functions are related to learning and social behavior (Figure 3A, **Supplementary Table 5**)

Paper: PMC7244046
